Paper: PMC9438144
Gene lists read by software from the paper's tables and supplementary files (Rummagene). Names were converted to human gene symbols, whatever the organism studied; row order is not kept.

Column: 10194_2022_Article_1478.nxml--Interictal_vs_Healthy
Caption: predicted direction, e.g., RAB3B. (Ras-related protein Rab-3B), LRRTM2 (Leucine-Rich Repeat Transmembrane Neuronal 2) (Table **9**)  Common targets, with similar changes in mRNA- and small RNA sequencing data for validation of predictions at mRNA level in ictal vs interictal comparison. Description and pain phenotype matches based on Human Pain Gene [53], Pain Research Forum [54], DisGeNET [55], and GeneCards [56], complemented with other literature data. logFC: logarithm of the fold change of measured mRNA dataTargetRAB3BLRRTM2NOX5FAT3CBARPBEND6RPS27ATBCAFRG1BZNF730ZNF704MKI67
Genes (30): CD83, CNTNAP3, DUSP1, DUSP2, EGR1, EGR3, EREG, FOSB, GXYLT2, ID1, IER3, IL6, JUNB, MAP3K7CL, MIPOL1, NFKBIA, NR4A2, OSR2, PLAU, PLAUR, PLCXD2, RBKS, RGS1, SAT1, SGK1, SOCS1, SOCS3, SOD2, TNF, TNFAIP6

Column: 10194_2022_Article_1478.nxml--Ictal_vs_Interictal
Genes (11): BEND6, CBARP, FAT3, LRRTM2, MKI67, NOX5, RAB3B, RPS27A, TBCA, ZNF704, ZNF730
